Source: Rummagene, which extracts columns of genes from supplementary tables. Genes are given as human symbols even where the study used another organism, and not in the table's order.

Genes (7): SLC1A2 SLC17A6 SLC6A4 SLC1A3 SLC17A7 SLC6A3 SLC1A1
Column: v1.xml-Table_3-Transporters

Paper: PMC3188700
